Paper: PMC11512754
Gene lists read by software from the paper's tables and supplementary files (Rummagene). Names were converted to human gene symbols, whatever the organism studied; row order is not kept.

Column: JCMM-28-e70180.nxml-TABLE_1-Geen_symbol
Genes (8): AKT1 BCL2 CASP3 HIF1A MMP9 PTGS2 STAT3 TLR4

Column: JCMM-28-e70180.nxml-TABLE_2-Gene_name
Genes (8): AKT1 BCL2 EFS HIF1A MMP9 PTGS2 ST3GAL4 TLR4
